Paper: PMC11148857
Source: Rummagene, which extracts columns of genes from supplementary tables. Genes are given as human symbols even where the study used another organism, and not in the table's order.

Column: mmc2.xlsx-A_IFN_I_vs_normal-Gene
Genes (401): ABHD14B, ACACB, ACADSB, ACOT9, ADAMTS5, ADGRE3, AGRN, AGTPBP1, ALCAM, ALPL, AMIGO1, AMPD2, ANG, AOC2, APMAP, APOBEC3G, APOL6, ARHGAP42, ATF6, ATP13A3, ATP6V0A2, ATP6V1C1, AURKA, AVL9, BATF2, BCL7A, BCL9L, BIRC5, BLVRA, BLZF1, BST2, C11orf68, C17orf67, C1QA, C1QB, C2, C3AR1, CACNA1A, CAMK1D, CAND2, CASS4, CATSPER2, CBR1, CCL2, CCL8, CCNA1, CCRL2, CD2AP, CD38, CDC25A, CDCA5, CDCA7, CDK1, CDK9, CDKN3, CEACAM1, CENPF, CENPW, CEP55, CHD7, CHI3L2, CHIT1, CHML, CIPC, CKS2, CLEC2D, CLN6, CMC2, CMPK2, CMTR1, CNP, COMMD4, CPQ, CTSD, CTSL, CUL1, CXCL10, CYB5R1, CYSLTR1, DCHS1, DDX60, DERA, DHCR24, DHRS9, DHX58, DLGAP5, DOK4, DPY19L3, DTL, DTX3L, EAF2, EEF2K, EGR1, EIF2AK2, EIF3L, ELANE, ELAPOR1, ELOVL5, ENO2, ENTPD5, EPHB2, EPSTI1, ERFE, ETV7, EZH2, FANCA, FANCI, FBXO6, FBXW2, FMNL2, FOXM1, FUCA2, FXYD6, GALM, GARIN1A, GAS7, GBE1, GBP1, GBP3, GBP4, GCNT2, GLDC, GMNN, GNAQ, GPALPP1, GRAMD1B, GZMB, H1-0, H2BC17, H2BC5, H3C3, H4C8, HARBI1, HAVCR2, HERC5, HERC6, HESX1, HJURP, HMMR, HS2ST1, HS3ST3B1, HSH2D, HSPBAP1, IDH2, IDS, IFI27, IFI35, IFI44, IFI44L, IFI6, IFIH1, IFIT1, IFIT2, IFIT3, IFIT5, IFITM1, IFITM3, IFT43, IGF1R, IGL, IL15RA, IL4R, IMPA2, INSC, INTS6L, IRF4, IRF7, ISG15, ISG20, JCHAIN, JUP, KAZN, KIAA1958, KIF11, KISS1R, KLHDC7B, KLHDC8B, KLHL5, KREMEN1, LAMP3, LAP3, LGALS1, LGALS3BP, LGALS9, LHFPL2, LILRA1, LILRA2, LIPT1, LSMEM1, LTA, LY6E, MAFB, MAML3, MAP2K6, MAPK8, MCM4, MID2, MKI67, MLLT11, MOV10, MOXD1, MRPS11, MT1E, MT1F, MT1G, MT1HL1, MT1X, MT2A, MTERF2, MVB12A, MX1, MX2, MYL4, MYRIP, NAGK, NAP1L3, NARF, NCAPG, NCAPH2, NCOA7, NDC80, NDUFA9, NFXL1, NIPAL3, NLRP7, NMNAT3, NOG, NOL4L, NPHP3, NR2C2, NR3C2, NT5C3A, NTNG2, NUP133, NUSAP1, OAS1, OAS2, OAS3, OASL, OLA1, OTOF, PAM, PARP11, PARP12, PARP14, PARP9, PCBP2, PDE9A, PDZD8, PDZK1IP1, PFN2, PITPNA, PIWIL4, PJVK, PKIA, PLAC8, PLIN5, PLSCR1, PLXDC1, PML, PNPT1, POLE2, POLE3, PPFIBP2, PPM1F, PPM1K, PPM1L, PPP1R17, PRRT1, PRSS33, PYGL, RASGRF2, RBBP8, RBCK1, RCAN3, REC8, RFLNB, RHBDF2, RIPK2, RMI2, RNASE1, RNF213, RPA3, RPGR, RPRD1A, RPS6KA5, RRAS, RRM2, RSAD2, RSPH9, RTN1, RTP4, RUBCN, RUBCNL, SACK1A, SAMD4A, SAMD9, SAMD9L, SAXO5, SCARB2, SCD, SCO2, SEMG1, SERPINB8, SERPINF1, SERPING1, SESTD1, SHFL, SIGLEC1, SKI, SLC1A4, SLC26A11, SLC2A5, SLC5A3, SMAD9, SMTNL1, SP140, SPATS2L, SPINK2, SPTLC2, SRGAP2, SRGAP2C, STAT1, STMN3, SYNE2, SYNM, TANC2, TBC1D14, TBL1X, TCTN1, TDRD7, TECPR1, TENT5A, THBD, TIMELESS, TIMM10, TKTL1, TMEM123, TMEM140, TMEM176A, TMEM219, TMEM229B, TMEM255A, TMEM268, TMEM45A, TMEM45B, TMEM62, TNFRSF17, TNFRSF9, TNFSF13B, TNNT1, TOP2A, TPX2, TRAFD1, TRANK1, TREX1, TRIM14, TRIM22, TRIM38, TRIM5, TRIM52, TRIM6, TRIM69, TRIM73, TSFM, TTC21A, TTLL4, TYMS, UBA5, UBE2L6, UBQLNL, UHRF1, USP13, USP18, UTS2, VCPKMT, VIPR1, VPS37C, VRK2, WARS1, WBP4, WDFY1, XAF1, XPNPEP2, XYLT1, ZBED11, ZBP1, ZBTB11, ZBTB20, ZC3H14, ZCCHC2, ZFR2, ZFYVE26, ZNF239, ZNF443, ZNF578, ZNF593, ZNF684, ZNF862, ZWINT, ZYG11B

Column: mmc2.xlsx-B_IFN_II_vs_normal-Gene
Genes (433): ABHD15, ACAA2, ACAT1, ACOX1, ACP3, ACSL5, ACVR2B, ACYP1, ADA, ADCY10, ADCYAP1R1, AGPS, AIRIM, AKAP5, AKT3, ALG14, ALG5, ALPL, ANAPC10, ANG, ANK3, APC, APCDD1, APEX1, APOBEC3G, ARAP2, ARHGAP29, ARHGEF1, ARID5B, ARL11, ASCC3, ATAT1, ATP23, ATP5F1C, ATP5MK, ATR, ATRN, BACC1, BATF3, BCKDHB, BIVM, BLMH, BLZF1, BRAF, BTG3, C10orf88, C15orf40, C17orf75, C19orf12, C1D, C5orf22, CA6, CACNA1D, CACNA1E, CAMK1D, CASP8AP2, CASZ1, CCAR2, CCDC126, CCDC137, CCDC43, CCRL2, CD1D, CD3D, CD52, CDC27, CDPF1, CEP162, CEP78, CFAP68, CFD, CFLAR, CISD3, CKS2, CLDND1, CLEC2D, CLIP4, CMBL, CMSS1, CNOT9, COMMD4, CORO2A, COXFA4L3, CPQ, CROT, CRTC3, CRYZL1, CSF2RA, CSNK2A2, CYCS, DBN1, DENND1B, DERA, DHX33, DHX34, DIAPH2, DIPK1A, DNAI4, DNAJC2, DNAJC25, DOCK7, DOK4, DPY19L4, DSEL, DUSP18, DUSP5, DYSF, DZANK1, EAF2, EFCAB7, EGR1, EIF3L, ENOPH1, EOLA2, EPB41L3, ERAP1, ERVW-1, ETFBKMT, EXTL3, FAM234B, FASTKD1, FASTKD3, FBXO21, FBXO22, FCGR2C, FKBP5, FLVCR1, FMNL2, FUCA2, FUT8, FXYD6, FYN, GARIN1A, GCNA, GEN1, GFI1, GGCX, GIMAP6, GINS3, GLMN, GLO1, GMNN, GNL2, GNPDA2, GNPNAT1, GOT1, GPR143, GPR180, GPRIN3, GSAP, GTF2H5, GTSF1, GZMH, H2AC17, HACD2, HCAR3, HCST, HDDC2, HEATR3, HLA-DMB, HNRNPA0, HOOK3, HS3ST3B1, HSD17B10, IARS1, IDH2, IDS, IFNLR1, IFT57, IFTAP, IGF1R, IGF2BP3, IGFBP3, IGL, IMP3, ING1, INPP4B, INTS2, INVS, IRGM, ISG20L2, ITGA4, ITGB1BP1, ITGB7, JAKMIP1, JMY, JRKL, KCTD6, KIAA0825, KIR2DS3, KLHDC4, KLHDC7B, KRIT1, KTI12, LCMT1, LGALS1, LILRB1, LIMD1, LSM4, LSMEM1, LY86, MAD1L1, MAK16, MAPK4, MCOLN2, MED14, MED31, METTL5, METTL8, MGST2, MIMS1, MITD1, MMAA, MMUT, MPHOSPH10, MPHOSPH6, MPV17, MROH1, MRPL1, MRPL13, MRPL3, MRPL36, MRPL40, MRPL57, MRPS12, MS4A4A, MT1F, MT2A, MTFR1, MTX3, MYBPH, N4BP2L1, NAIP, NARF, NCEH1, NDE1, NDUFB11, NECAB2, NEMP2, NFE2, NFIX, NFX1, NIP7, NIT2, NME7, NOL8, NOSTRIN, NRBP2, NT5DC4, NUDCD2, NUP205, NUP37, NUP54, OR7C1, OVGP1, PABIR3, PACSIN2, PANX2, PARP12, PCGF6, PCYOX1, PDE8A, PDGFD, PDLIM7, PEA15, PEAK1, PFDN4, PGM1, PGM2L1, PI4K2B, PLEKHA5, PLEKHG3, PLK4, PLPP6, PLPPR2, PMS1, POGK, POGLUT3, POLR2L, POLR3B, PPFIBP2, PPIL1, PPIL3, PPP1R10, PPP1R13L, PPP1R2, PPP2CB, PRKCG, PRKD2, PRNP, PRPF39, PRRC1, PRRG4, PSME3, PSTK, PTCH1, PTPRA, RAB11FIP2, RAB20, RAB36, RAD1, RAD23A, RANBP6, RECQL, RETREG1, RFC3, RFC4, RGS3, RGS9, RHBDF2, RLN2, RNASE6, RNASEH2A, RNF24, ROPN1L, RPA3, RPF1, RPL22L1, RPP30, RPS15, RPS5, RUFY1, SEC24A, SEC63, SEH1L, SERBP1, SFMBT2, SGCE, SHPRH, SIGLEC5, SIRPD, SLC1A4, SLC25A30, SLC25A38, SLC33A1, SLC45A4, SLC48A1, SLC9B2, SLPI, SMARCAL1, SMIM20, SNRPD2, SNX5, SOAT1, SPDL1, SPIN1, SPRY4, SPTB, SRM, SRP72, SSBP1, SSH1, STARD4, SUCLA2, SUPV3L1, SYNJ2BP, SYNM, TAF2, TAF5, TAF9, TAS2R14, TBL2, TCP11L2, TCTN3, TECPR1, TFB2M, THBD, THG1L, THUMPD2, TIGAR, TIGD1, TLR6, TMCC3, TMCO4, TMEM106B, TMEM106C, TMEM126B, TMEM45B, TMLHE, TNFRSF9, TNFSF14, TNNT2, TOMM5, TOX, TRIM25, TRIM52, TRUB1, TSC22D4, TTBK2, UBA5, UBE2E2, UBXN11, UBXN2B, UBXN7, UCHL3, ULK2, UROS, USP6NL, VDAC1, VPS37A, VRK2, VSIG4, WARS1, WDR41, WDR59, WDR86, WDSUB1, WIPI1, WRN, XPNPEP2, XPO4, YAE1, ZBED6, ZBTB21, ZBTB33, ZBTB38, ZC3H7B, ZDHHC18, ZDHHC19, ZFP41, ZFYVE26, ZKSCAN1, ZNF202, ZNF227, ZNF285, ZNF324, ZNF436, ZNF555, ZNF569, ZNF614, ZNF639, ZNF706, ZXDA

Column: mmc2.xlsx-C_IFN_II_III_vs_normal-Gene
Genes (310): ABCB1, ABCC12, ACACB, ACP2, ACVR2B, ACYP1, ADCYAP1R1, ADGRV1, AKTIP, ALG14, ANG, APC, APCDD1, ARHGAP33, ARHGEF12, ARL11, ASCC3, ASCL2, ASL, ATP5F1C, ATP5ME, ATP5MF, ATP5MK, BACC1, BCKDK, BCL7A, BEX3, BICDL1, BRAF, BRICD5, BTNL9, C12orf60, C17orf67, C19orf12, C3, CA6, CACNA2D4, CACNB4, CAPN15, CAPS, CBS, CCAR2, CCDC137, CD14, CD33, CDC27, CDK9, CDPF1, CENPF, CEP70, CFD, CFLAR, CISD3, CLDND1, CLPP, CMBL, CNOT6L, CNPPD1, COX4I1, COXFA4L3, CPSF1, CRIP1, CST3, CSTPP1, CTSH, CYCS, DCUN1D1, DHX33, DNAJC2, DPM3, DUOXA2, EGR1, EIF4E2, ELMO3, ELP4, ENO1, ERBB2, ERFE, ERMAP, ETFBKMT, ETV5, EXOC7, FANCA, FBXO22, FCSK, FDXACB1, FIG4, FLII, FLVCR1, FLYWCH1, FN1, FRY, GALK1, GCSAML, GINS3, GLO1, GLUD1, GMPPB, GNL2, GOLM1, GOT2, GPBAR1, GRIA3, GRN, GRSF1, HCAR3, HCST, HDDC2, HGF, HGH1, HINT2, HIPK2, HMG20B, HNRNPL, HSD17B10, HSPA14, HSPB1, IDO1, IFT22, IGF1R, IGF2BP3, IMP3, INPP1, IRAK1BP1, ITGB1BP1, ITGB3, ITIH4, JAG1, JAKMIP1, KCNC3, KCNE1, KCNN4, KIF22, KIR2DS3, KLHDC7B, KPNA4, LDOC1, LGALS1, LIMD1, LMLN, LPIN2, LSM7, LSMEM1, MAD1L1, MAP4K2, MCTP1, MEA1, MED31, METTL26, MFAP3L, MISO1, MMUT, MOSPD1, MPHOSPH10, MPV17, MRM2, MRPL36, MRPL38, MRPL40, MRPL41, MRPL54, MRPS12, MRPS21, MRPS23, MRPS24, MTUS1, MXI1, MYO10, NAA15, NDUFA11, NDUFA3, NDUFA9, NDUFB11, NDUFS6, NELFE, NIP7, NME1, NOL9, NOPCHAP1, NOSIP, NOSTRIN, NRBP2, NSD3, NUCB1, NUDCD2, NUP205, NUP98, OLIG2, OR7C1, ORMDL3, PCP2, PDSS1, PEAK1, PFDN4, PGM2L1, PLA2G12A, PLCL1, PLEKHG4, PMCH, PNOC, POC1B, POLR2I, POLR2J, POLR2L, POLR3B, PRMT1, PRMT5, PSG5, PSMD10, PTOV1, PTPN7, PTPRCAP, RAB20, RAI2, RANBP1, RAPGEF6, RASAL3, RCCD1, REC8, RECQL, RFC4, RHBDF2, RIC3, RIN1, RIPK2, RNASE6, RNASEH2A, RNF24, RNPEPL1, ROMO1, RPA3, RPF1, RPP30, RPS15, RRAS, RRP12, RTTN, SART1, SERBP1, SH2D2A, SIGLEC8, SKP2, SLC14A1, SLC29A1, SLC46A3, SLC48A1, SMIM20, SMTNL1, SNRPD2, SORD, SPECC1, SPRTN, SRM, STX2, SYCP2L, SYNM, SYTL3, TAF5L, TANK, TBC1D7, TBCB, TBL2, TCP11L2, TIGD1, TLR6, TMCO4, TMEM106C, TMEM143, TMEM252, TMOD4, TNFRSF4, TNNT2, TPM1, TPM4, TRAPPC2L, TRAPPC3L, TRIM27, TRPM7, TSPAN32, TTBK2, TTLL5, TUFM, UBL5, UBQLNL, UBXN11, UBXN2B, UBXN7, UCHL3, USB1, USP11, USPL1, VKORC1L1, VPS16, VPS37A, WARS1, WDR41, WDSUB1, WIPI1, XPNPEP2, ZBED6, ZBTB49, ZDHHC11, ZFP69, ZFYVE26, ZNF202, ZNF281, ZNF35, ZNF354C, ZNF569, ZNF644

Column: mmc2.xlsx-D_IFN_I_II_III_vs_normal-Gene
Genes (699): ABCC10, ABHD2, ACAA2, ACD, ACOT9, ACOX1, ACP2, ACP3, ACYP1, ADA, ADAMTS5, ADAP2, ADCY10, ADGRE3, ADIPOR1, AGRN, AK2, AKIRIN1, ALG14, ALPL, AMPD2, ANG, APC, APMAP, APOBEC3G, APOL1, APOL6, ARFGAP3, ARHGAP24, ARL11, ASCL2, ATF6, ATP10A, ATP5F1C, ATP5ME, ATP5MF, ATP5MK, ATXN1, B3GALT2, BACC1, BATF2, BATF3, BCAM, BCL7A, BEND2, BIN1, BIRC5, BLVRA, BLZF1, BNIP3L, BRAF, BRCA1, BRD10, BRI3BP, BST2, BTBD6, BTN2A2, C14orf93, C17orf75, C1QB, C2, C3, C3AR1, CA2, CALHM2, CALML4, CALR, CAMK1D, CAPG, CAPS, CASP7, CASS4, CAT, CAVIN2, CBR1, CBY2, CCDC126, CCDC137, CCL2, CCL8, CCNA1, CCNE2, CCR1, CCR5, CCRL2, CD14, CD2AP, CD38, CD8B, CD9, CDC14A, CDC25A, CDC42BPA, CDCA7, CDK9, CDKL1, CDKN3, CENPB, CENPF, CENPW, CEP15, CEP152, CEP55, CES1, CFD, CHD7, CHI3L2, CHST15, CIB1, CIMAP1B, CISD3, CISH, CKS1B, CKS2, CLEC2D, CMC2, CMPK2, CMTR1, CNP, CNTNAP3, CNTNAP3B, COA6, COL6A3, COMMD4, COQ5, CORO2A, COXFA4L3, CPD, CPQ, CREB5, CREM, CRIP1, CROT, CSE1L, CST3, CTDSPL, CTRL, CTSD, CTSH, CTSL, CUL1, CUTA, CXCL10, CXCL5, CYBRD1, CYCS, CYSLTR1, CYTH2, DBF4B, DCAF10, DCAF12, DCLRE1A, DCTD, DCUN1D1, DDIT3, DDX19A, DDX41, DDX60, DGKA, DGKZ, DHCR24, DHRS9, DHX40, DHX58, DISP1, DNAH12, DNAJC15, DOK4, DPY19L1, DRAP1, DSC2, DTL, DTX3L, DUS3L, DUSP5, EAF2, EFHC2, EGR1, EIF2AK2, EIF5B, EMC3, EMP1, ENO1, ENTPD5, EPB42, EPHB2, EPRS1, EPSTI1, ETFDH, ETV5, ETV7, EXO5, EXOC2, EXOSC10, EXTL3, EZH2, F13A1, FADS1, FANCA, FANCI, FANCL, FBXL14, FBXO22, FBXO33, FBXO6, FCHO2, FCHSD1, FCN1, FCSK, FHL1, FIBP, FIG4, FLVCR1, FMNL2, FPR3, FSTL1, FUCA2, FUOM, FXYD5, FXYD6, GADD45B, GALK1, GALM, GARIN1A, GBE1, GBP1, GBP3, GBP4, GBP5, GBP6, GCH1, GCNA, GDF11, GINM1, GINS1, GINS3, GMNN, GNAQ, GNL2, GNMT, GP6, GPBAR1, GPR143, GPR180, GRAMD1B, GRIN3A, GRN, GSPT1, GTPBP2, GTSF1, GUCD1, GUCY1A1, GZMB, GZMH, H2BC17, H2BC5, H3C3, H4C4, H4C8, HAVCR2, HCST, HDDC2, HEATR9, HEMGN, HERC5, HERC6, HESX1, HEXIM2, HIPK2, HMMR, HOXA1, HSD17B10, HSPBAP1, HSPE1, HTR2B, HYCC2, IDH2, IDS, IFI27, IFI35, IFI44, IFI44L, IFI6, IFIH1, IFIT1, IFIT2, IFIT3, IFIT5, IFITM1, IFITM3, IGF1R, IGF2BP2, IGF2BP3, IGF2R, IGL, IL15RA, IL1RAP, INSC, IPMK, IPO13, IRF7, IRGM, IRS2, ISCA1, ISG15, ISG20, ITGA4, ITGB7, ITIH4, JAM3, JMJD1C, JUP, KATNBL1, KAZN, KCNJ2, KIAA1958, KIF11, KIF18B, KIF22, KISS1R, KLHDC7B, KNTC1, KPNA4, KREMEN1, KRIT1, LAG3, LAIR1, LAMP3, LAP3, LARS2, LEPR, LGALS1, LGALS3, LGALS3BP, LGALS9, LHFPL2, LMLN, LONP1, LPCAT2, LSM7, LSMEM1, LTA, LY6E, MAD1L1, MAFB, MAJIN, MAML3, MAN1A1, MANSC1, MAP2K6, MAP4K1, MAPK8, MBNL3, MBOAT2, MBTPS2, MCM4, MCOLN2, MCTS1, MDH1, MEGF9, MFAP3L, MGAM, MICAL2, MICALL1, MID2, MIMS1, MKI67, MOSPD1, MOV10, MOXD1, MPHOSPH10, MPV17, MPZL1, MRPL10, MRPL12, MRPL13, MRPL36, MRPL40, MRPL41, MRPL54, MRPL57, MRPS11, MS4A4A, MSRB3, MT1E, MT1F, MT1G, MT1HL1, MT1X, MT2A, MTHFD1, MUSTN1, MVB12A, MX1, MX2, MXI1, MYDGF, MYOF, MYRIP, NAA16, NAGK, NAP1L3, NARF, NATD1, NCAPG, NCAPH2, NCOA7, NDC80, NDUFA8, NDUFA9, NDUFB11, NDUFB7, NDUFS6, NDUFS8, NFIX, NICOL1, NINJ2, NIP7, NIT2, NKG7, NKIRAS1, NLRP2, NME1, NMRK1, NOP56, NRBP2, NTNG2, NUMB, NUP37, NVL, OAS1, OAS2, OAS3, OASL, ODAD4, OR2W3, OR7C1, OSBP2, OTOF, OXLD1, P2RY14, PAPLN, PARP10, PARP11, PARP12, PARP14, PARP9, PATL2, PCBP2, PCTP, PDE8A, PDE9A, PDHX, PDIA4, PDZD8, PDZK1IP1, PEAK1, PEPD, PFDN1, PFKP, PFN2, PGAP1, PGM2L1, PGP, PHACTR1, PHF11, PI4K2B, PIAS2, PITHD1, PLA2G12A, PLA2G7, PLAAT3, PLAC8, PLAGL2, PLEKHM3, PLIN5, PLSCR1, PML, PNPT1, POC1B, POLR2J, POLR2L, PPFIBP2, PRDX4, PRKAR2B, PRMT9, PROS1, PRR5L, PSMD2, PSMF1, PTPRA, PVRIG, PYGL, RAB18, RAB2B, RAB36, RAD23A, RAPGEF6, RASGRP3, RBCK1, RBM38, RCOR1, REC8, REV3L, RFC4, RFLNB, RFX2, RGL1, RGS1, RHBDF2, RIN1, RIOK3, RIPK2, RNASE1, RNASEH2A, RNF11, RNF213, ROMO1, RPA3, RPF1, RPGR, RPL22L1, RPP30, RPS6KA5, RRAS, RRM2, RSAD2, RSPH9, RTCB, RTP4, RUBCN, RUBCNL, RWDD2B, S100A7, SAMD4A, SAMD9, SAMD9L, SAMTOR, SAT2, SCARB2, SCD, SCG5, SCLY, SCO2, SELENBP1, SELENOH, SERPING1, SH2D2A, SH3BGRL2, SHFL, SHOC1, SIGLEC1, SIRPD, SLAMF7, SLC14A1, SLC1A4, SLC24A3, SLC27A3, SLC3A2, SLC4A1, SLC6A12, SLC8A1, SLFN12, SLIRP, SMARCAL1, SMIM20, SNCA, SNRPA, SNRPD2, SNRPF, SORT1, SP140, SPATS2L, SPHK2, SPINK2, SPOP, SPRY4, SPSB1, SPTB, SPX, SRGAP2, SRM, SRPK1, SSBP1, SSBP4, ST13, ST3GAL5, ST6GALNAC3, STAB1, STAT1, STRADB, STX17, STYXL1, SULT1A1, SULT1A2, SUSD3, SUSD4, SYCP3, SYNE2, SYNE4, SYNM, TANC2, TARBP1, TBC1D14, TBC1D7, TBL2, TCP11L2, TDRD7, TENT5C, TEP1, TET1, THBD, THG1L, THUMPD2, TIGIT, TIMELESS, TIMM10, TLR10, TLR4, TLR7, TMCC1, TMCO4, TMEM106C, TMEM123, TMEM140, TMEM164, TMEM200B, TMEM219, TMEM229B, TMEM255A, TMEM268, TMEM62, TNFRSF9, TNFSF13B, TNFSF8, TNNT1, TNNT2, TOP2A, TOPORS, TOR1B, TP53INP2, TPM1, TPM4, TRAPPC3L, TREX1, TRIM14, TRIM22, TRIM38, TRIM5, TRIM6, TRIM69, TRPC1, TSPAN32, TSPAN5, TTC21A, UBA5, UBE2H, UBE2L6, UBQLNL, UBXN7, UCHL3, UHRF1, ULK2, UNC119B, UQCC2, UQCC3, USF3, USP18, USP6NL, VCPKMT, VMA12, VPS16, VPS37A, VRK2, VSIG10L, WARS1, WDR45, WLS, XAF1, XPNPEP2, YBX1, YIPF6, ZBP1, ZCCHC2, ZFYVE26, ZG16B, ZNF101, ZNF281, ZNF354A, ZNF354C, ZNF593, ZNF629, ZNF684, ZNF746, ZNF814, ZNFX1, ZWINT, ZXDA, ZYG11B
